Paper: PMC6829651
Gene lists read by software from the paper's tables and supplementary files (Rummagene). Names were converted to human gene symbols, whatever the organism studied; row order is not kept.

Column: JCB_201902028_TableS2.xlsx-Sheet1-Unnamed_0
Caption: Table S2 (Excel)
Genes (63): ARHGAP4, ATP1A1, ATP6V0C, ATP6V1C1, ATXN2L, C10orf88, C19orf33, CASP8AP2, CCDC157, CCT4, CCT7, CHERP, CKAP5, CLSPN, DDX41, DRC7, FAM149A, FAM162B, GPR162, GPS1, GPS2, GRK6, HDAC2, HPN, KCTD10, MFAP1, ODAD3, OLA1, PDCD1, PDCL, PER2, PEX10, PNISR, QSOX1, RACK1, RASSF5, RSRC2, SART1, SAXO5, SCFD1, SCN2A, SH3BGR, SIGLEC11, SLC17A1, SLC33A1, SLC38A2, SLC9A1, SMC3, SVBP, TBC1D31, TENT5A, TM2D3, TM4SF1, TMCC1, TMEM131, TMEM167A, TTC17, USP27X, USP32, VCF1, WBP4, WDR7, YPEL5
